Paper: PMC8086903
Source: Rummagene, which extracts columns of genes from supplementary tables. Genes are given as human symbols even where the study used another organism, and not in the table's order.

Column: nihms-1689594.nxml--Gene_name
Caption: which therefore can serve as reliable genetic markers for the DNA damage response [11–13] (**Table 1**)  Tobacco genes selected for this study and their Arabidopsis homologs and known functions in the DNA damage responseTAC9PP2ANAC82BRCA1RAD51Rad17KU70XRCC1XRCC4PARP1PARP2WEE1AGO2FAM63
Genes (10): AGO2, BRCA1, PARP1, PARP2, PTPA, RAD51, WEE1, XRCC1, XRCC4, XRCC6
